Source: Rummagene, which extracts columns of genes from supplementary tables. Genes are given as human symbols even where the study used another organism, and not in the table's order.

Genes (12): ADAM33 CFH CRP FCRL3 LAG3 MS4A2 NFKB1 NHERF1 NOD2 RUNX1 SLC22A4 SPINK5
Column: 1471-2350-7-20.nxml--Gene_locus_link_id

Paper: PMC1420277
